Paper: PMC11231198
Source: Rummagene, which extracts columns of genes from supplementary tables. Genes are given as human symbols even where the study used another organism, and not in the table's order.

Column: fonc-14-1427725.nxml-Table_1-Histone_Methyltransferases_HMTs
Genes (12): DOT1L EZH2 KMT5A NSD1 NSD2 NSD3 PRDM14 PRDM2 SETD2 SETD7 SMYD3 SUV39H1

Column: fonc-14-1427725.nxml-Table_3-Histone_Modifying_Enzyme
Genes (8): DOT1L EZH2 HDAC1 HDAC2 HDAC3 KDM1A PRMT5 SUV39H1
